Gene lists read by software from the paper's tables and supplementary files (Rummagene). Names were converted to human gene symbols, whatever the organism studied; row order is not kept.

Genes (832): AARS1, ABCF1, ACACA, ACACB, ACAT1, ACAT2, ACIN1, ACLY, ACTA1, ACTB, ACTBL2, ACTG1, ACTL6A, ACTN1, ACTN3, ACTN4, ACTR1A, ACTR1B, ACTR3, ADAR, ADSL, AFDN, AHCY, AHNAK, AIFM1, AIMP1, AIMP2, ALDH16A1, ALDH2, ALDH7A1, ALDH9A1, ALDOA, ALDOC, AMOT, ANAPC1, ANAPC7, ANKHD1, ANKRD12, ANKRD17, ANXA2, AP1B1, AP2B1, AP2M1, AP3B1, ARCN1, ARID2, ARPC3, ASCC3, ATAD3A, ATAD3B, ATIC, ATP1A1, ATP1A2, ATP2A1, ATP2A2, ATP2A3, ATP4A, ATP5F1A, ATP5F1B, ATP5F1C, ATP5MG, ATP5PB, ATP5PD, ATP5PF, ATP5PO, ATP6V1A, ATP6V1E1, ATP6V1E2, ATXN2L, BAG2, BAG6, BASP1, BAZ1A, BAZ1B, BIRC6, BLMH, BRD7, BRIX1, BUB3, BYSL, C11orf98, CAD, CALML3, CAMK2A, CAMK2B, CAMK2D, CAMK2G, CAND1, CAND2, CANX, CAP1, CAPZA1, CAPZB, CCAR2, CCDC124, CCDC86, CCT2, CCT3, CCT4, CCT5, CCT6A, CCT6B, CCT7, CCT8, CD2BP2, CDC16, CDC27, CDC5L, CDC73, CEP170, CEP290, CFL1, CFL2, CHD4, CHD5, CHLSN, CKAP4, CKAP5, CKB, CKMT1A, CLTA, CLTC, CLTCL1, CLUH, CMYA5, CNOT1, COLGALT1, COPA, COPB1, COPB2, COPE, COPG1, COPS3, COPS4, COPS5, CORO1C, CORO6, CPS1, CRMP1, CS, CSDE1, CSE1L, CTNNA1, CTNNA2, CTPS1, CTPS2, CTR9, CUL4B, DAP3, DARS1, DCTN1, DCTN2, DDB1, DDX1, DDX17, DDX18, DDX20, DDX21, DDX23, DDX27, DDX3X, DDX5, DDX50, DDX54, DERA, DHX15, DHX16, DHX30, DHX8, DHX9, DICER1, DKC1, DLAT, DLD, DLST, DNAH17, DNAJA1, DNAJA2, DNAJC7, DOCK7, DPYSL2, DPYSL3, DYNC1H1, DYNC1I2, DYNC1LI1, DYNC1LI2, EBNA1BP2, ECH1, EDC4, EEF1A1, EEF1A2, EEF1B2, EEF1D, EEF1E1, EEF1G, EEF2, EFTUD2, EIF2S1, EIF2S2, EIF2S3, EIF3A, EIF3B, EIF3CL, EIF3D, EIF3E, EIF3F, EIF3G, EIF3H, EIF3I, EIF3L, EIF4A1, EIF4A3, EIF4G1, EIF4G2, EIF4G3, EIF5B, EIF6, ELAVL1, ENAH, ENO1, EPRS1, EPS15L1, EXOSC10, EXOSC3, EXOSC9, EZR, FARSA, FARSB, FASN, FAT3, FKBP4, FKBP5, FLII, FLNA, FLNB, FLNC, FSIP2, FTSJ3, FUBP1, FUBP3, G3BP1, G3BP2, GADD45GIP1, GANAB, GAPDH, GART, GATAD2A, GATAD2B, GCN1, GEMIN2, GLUD1, GLUD2, GNB1, GNB4, GNG5, GNL2, GNL3, GOT2, GPI, GTF2I, GTF3C1, GTF3C2, GTF3C4, GTPBP4, H1-10, H1-2, H1-3, H1-4, H2BC13, H2BC15, H4C1, HADHA, HADHB, HDAC1, HDAC2, HDLBP, HERC2, HMGCS1, HNRNPA1, HNRNPA1L2, HNRNPA2B1, HNRNPAB, HNRNPC, HNRNPCL2, HNRNPD, HNRNPH1, HNRNPK, HNRNPL, HNRNPM, HNRNPR, HNRNPU, HP1BP3, HSD17B10, HSP90AA1, HSP90AB1, HSP90B1, HSPA1A, HSPA4, HSPA4L, HSPA5, HSPA6, HSPA8, HSPA9, HSPD1, HSPE1, HSPH1, HTATSF1, HUWE1, HYOU1, IARS1, IGF2BP1, IGF2BP2, IGF2BP3, IGF2R, ILF2, ILF3, IMPDH1, IMPDH2, IPO7, IQGAP1, IRS4, KARS1, KCTD12, KHSRP, KIF1A, KIF1B, KIF1C, KIF5A, KIF5B, KIF5C, KLC1, KLC2, KLC3, KLC4, KMT2A, KPNA2, KPNB1, KRI1, KRT1, KRT10, KRT14, KRT15, KRT19, KRT2, KRT27, KRT35, KRT36, KRT5, KRT6A, KRT7, KRT73, KRT76, KRT77, KRT84, KRT9, KTN1, LAP3, LARP1, LARP1B, LARS1, LAS1L, LCP1, LDHA, LDHB, LEO1, LGALS3BP, LIN28B, LONP1, LRPPRC, LRRC59, LRRFIP1, LRRFIP2, LSG1, LTV1, LUC7L, LUC7L2, LYAR, MACF1, MAGED2, MAP1B, MARCKS, MARCKSL1, MAT1A, MAT2A, MCM2, MCM3, MCM4, MCM5, MCM6, MCM7, MCMBP, MDH1, MDH2, MDN1, MED14, MOV10, MRPL1, MRPL11, MRPL12, MRPL13, MRPL15, MRPL16, MRPL17, MRPL19, MRPL2, MRPL3, MRPL37, MRPL39, MRPL4, MRPL43, MRPL44, MRPL45, MRPL46, MRPL47, MRPL50, MRPL58, MRPL9, MRPS18B, MRPS22, MRPS23, MRPS27, MRPS31, MRPS35, MRPS5, MRPS7, MRPS9, MSH6, MSN, MTA1, MTA2, MTHFD1, MTOR, MTREX, MYBBP1A, MYCBP2, MYH10, MYH11, MYH14, MYH9, MYL12B, MYL6, MYL6B, NAA10, NAP1L1, NAP1L4, NASP, NAT10, NCAPD2, NCAPH, NDUFS1, NDUFV2, NFRKB, NKRF, NMD3, NME1, NOB1, NOL9, NOP2, NOP58, NPM1, NSF, NSUN2, NUCLEOLIN, NUP153, NUP210, OBI1, OGDH, OGDHL, OLA1, P4HA1, P4HA2, P4HB, PA2G4, PABPC1, PABPC1L, PABPC3, PABPC4, PABPC4L, PABPC5, PAF1, PAICS, PARP1, PBRM1, PCBP1, PCBP2, PCBP3, PCLO, PDCD6IP, PDHA1, PDHB, PDHX, PDIA3, PDIA4, PDIA6, PDLIM1, PELP1, PFAS, PFN1, PGAM1, PGAM4, PGD, PHB1, PHB2, PHGDH, PHKB, PKM, PLEC, PLS1, PLS3, PNMA2, PNO1, PNPT1, POLR1A, POLR1C, POLR1E, POLR1G, POLR2A, POLR2B, POLR2E, POLR3A, POLR3B, POLR3E, POP1, POTEF, POTEI, PPA1, PPFIA1, PPIA, PPIAL4E, PPIB, PPP2R1A, PPP2R1B, PPP2R2A, PPP4R2, PPP5C, PRDX1, PRDX2, PRDX3, PRDX4, PRKCSH, PRKDC, PRMT5, PRPF19, PRPF3, PRPF6, PRPF8, PRRC2A, PRRC2C, PSMA1, PSMA2, PSMA3, PSMA5, PSMA6, PSMA7, PSMB1, PSMB5, PSMB7, PSMC1, PSMC2, PSMC3, PSMC4, PSMC5, PSMC6, PSMD1, PSMD11, PSMD12, PSMD13, PSMD14, PSMD2, PSMD3, PSMD4, PSMD6, PSMD7, PSME3, PTBP1, PTCD3, PWP1, PYGL, PYGM, RAB3GAP1, RAB7A, RACK1, RAE1, RALGAPA2, RALYL, RAN, RANBP2, RANGAP1, RARS1, RBBP4, RBBP7, RBM28, RBM34, RBM39, RBM4, RBM4B, RBMX, RBMXL1, RDX, RGPD3, RGPD8, RIOK1, RIOK2, RMP64, ROCK2, RPL10, RPL10A, RPL11, RPL12, RPL13, RPL13A, RPL14, RPL15, RPL17, RPL18, RPL18A, RPL19, RPL21, RPL22, RPL23, RPL23A, RPL24, RPL26, RPL26L1, RPL27, RPL27A, RPL28, RPL3, RPL30, RPL31, RPL32, RPL34, RPL35A, RPL36, RPL36A, RPL36AL, RPL37A, RPL4, RPL5, RPL6, RPL7, RPL7A, RPL8, RPL9, RPLP0, RPLP1, RPLP2, RPS10, RPS11, RPS12, RPS13, RPS14, RPS15, RPS15A, RPS16, RPS17, RPS18, RPS19, RPS2, RPS20, RPS21, RPS23, RPS24, RPS25, RPS26, RPS27, RPS27A, RPS27L, RPS28, RPS3, RPS3A, RPS4X, RPS5, RPS6, RPS7, RPS8, RPS9, RPSA, RRP12, RRP15, RRP1B, RSL1D1, RTCB, RUVBL1, RUVBL2, SART1, SART3, SBF1, SDAD1, SEC16A, SEC24C, SEC31A, SENP3, SERBP1, SF3A1, SF3B1, SF3B2, SF3B3, SHMT2, SKIC8, SLC4A1AP, SMARCA1, SMARCA2, SMARCA4, SMARCA5, SMARCC1, SMARCC2, SMARCD1, SMARCE1, SMC1A, SMC2, SMC3, SMC4, SMN1, SND1, SNRNP200, SNRNP40, SNRNP70, SNRPA, SNRPA1, SNRPB2, SNRPD2, SNW1, SON, SPAG9, SPEN, SPTAN1, SPTBN1, SRP54, SRP68, SRP72, SRPK1, SRPK2, SRRM1, SRRM2, SRSF1, SRSF2, SRSF3, SRSF4, SRSF5, SRSF6, SRSF7, SRSF9, SSB, SSRP1, ST13, STAU1, STAU2, STIP1, STRAP, STRN3, STUB1, SUPT5H, SURF6, SYNCRIP, SYNE2, TAF4, TAF6, TARS1, TBC1D5, TCOF1, TCP1, TEX10, TFG, THOC1, THOC2, THOC5, THOC6, THRAP3, TKT, TLE1, TLE3, TLE4, TLN1, TOMM70, TOP1, TOP1MT, TOP2A, TOP2B, TP53, TPI1, TRIM28, TRMT1L, TSNAX, TSR1, TTN, TUBA1B, TUBA4A, TUBA8, TUBAL3, TUBB, TUBB2B, TUBB3, TUBB4B, TUBB6, TUBB8, TUFM, UBA1, UBA52, UBR4, UBR5, UGGT1, UGP2, USP7, USP9X, USP9Y, VARS1, VCL, VCP, WASHC2A, WDR18, XRCC5, XRCC6, XRN2, YARS1, YBX1, YBX2, YBX3, YWHAB, YWHAE, YWHAG, YWHAH, YWHAQ, YWHAZ, ZC3H11A, ZC3H18, ZC3HAV1, ZCCHC8, ZFR, ZMYND8, ZNF622, ZNRD2
Column: supp_077602.120_Supplemental_Table_S2.xlsx-Samples_Report_With_Clusters_fo-Unnamed_5
Caption: Supplemental Material

Paper: PMC7962488
